Paper: PMC2900212 (part 2 of 2)
Gene lists read by software from the paper's tables and supplementary files (Rummagene). Names were converted to human gene symbols, whatever the organism studied; row order is not kept.

Column: pone.0011476.s005.xls-Table_S4c-Ensembl_Code
Caption: we studied the distribution of these parameters in the Prom+ and Cod + genes (**Table S4**)  Data set of the centrality parameters.(0.72 MB XLS)  Click here for additional data file
Genes (141): ABCF3, AGGF1, ALDH1A2, APC, APPBP2, ATRAID, ATXN7L2, AURKB, BFAR, BIRC5, BRCA1, C11orf68, CANX, CCDC85B, CCND3, CDH11, CHAC1, CMSS1, CMYA5, CNTN5, CRYAB, CRYBB3, CTTNBP2, CWF19L1, CYB5R3, CYP1B1, DAG1, DDX42, DHX58, DLG2, DRC4, DUSP6, EPHB6, ESR1, EXO1, EXOSC9, FAF2, FAM53C, FARSA, FBP1, FBXO25, GLRA2, GMPPB, GNL1, GPRASP2, H1-6, HCLS1, HDLBP, HOMER3, HPCAL1, IDH3A, KCNAB1, KLF10, KMT5B, KPNA1, KRT2, KRT32, KRT37, L1CAM, LEF1, LTBP1, MAGOHB, MARK1, MATR3, MEAK7, MED22, MTHFS, MYCBP2, NAE1, NAT9, NCOA7, NEK6, NFKBIA, NHEJ1, NHERF1, NKX2-1, NOP58, NR6A1, NUP153, OXSR1, OXT, PAK5, PARP3, PBXIP1, PDCD4, PDE4B, PEX3, PFDN1, PGRMC2, PHYHIPL, POLDIP3, POU2F3, PPIC, PPP3R1, PRDM1, PSMD9, QDPR, RABIF, RAP2A, RFX3, RIBC2, RPIA, RRP9, RSU1, SDC2, SDCBP2, SEC23IP, SENP8, SH3BP4, SLC25A12, SLMAP, SMNDC1, SNRPA, SNX20, SPATC1L, SSR1, STAT2, SYBU, TACC2, TBC1D1, TENT5C, TGFBR1, TGM3, TMCO6, TMEM91, TNIP1, TSLIG3B, TSSK2, UBAP2L, UBXN10, USHBP1, USP39, VEPH1, VPS29, WAC, WHRN, XRN1, XRN2, ZFP64, ZHX3, ZNF334

Column: pone.0011476.s005.xls-Table_S4d-Ensembl_Code
Caption: we studied the distribution of these parameters in the Prom+ and Cod + genes (**Table S4**)  Data set of the centrality parameters.(0.72 MB XLS)  Click here for additional data file
Genes (1713): AAR2, AASDHPPT, ABCD2, ACAD8, ACIN1, ACKR3, ACOT8, ACP1, ACP6, ACSS2, ACTA2, ACTBL2, ACTC1, ACTG2, ACTL6A, ACTN2, ACTR1A, ACTR3B, ACTR5, ADAP2, ADCK1, ADCY6, ADI1, ADISSP, ADNP, ADSS2, AFAP1L1, AFF4, AFG3L2, AFP, AGFG1, AGK, AGO1, AGO3, AGO4, AIMP1, AK2, AKAP11, AKAP13, AKAP14, AKAP19, AKAP5, AKAP6, AKIRIN2, AKR7A2, AKT2, AKT3, AKTIP, ALDH1B1, ALDH6A1, ALDOB, ALS2, ANAPC10, ANKRD13D, ANKRD17, ANKRD44, ANKRD6, ANKS1A, ANXA3, ANXA7, AOAH, AP1G1, AP1G2, AP1M1, AP2B1, AP2M1, AP2S1, AP4B1, APAF1, APBB3, APCS, APEH, APEX1, API5, APMAP, APOBEC3F, APOC3, APP, APTX, ARF3, ARF6, ARFGAP1, ARHGAP18, ARHGAP19, ARHGAP24, ARHGAP29, ARHGAP44, ARHGAP9, ARHGDIA, ARHGEF11, ARHGEF16, ARHGEF2, ARHGEF39, ARID4A, ARL11, ARL4D, ARL6IP1, ARMC6, ARMC8, ARPC2, ASAH1, ASB13, ASCC2, ASCC3, ATE1, ATF4, ATG16L1, ATG5, ATG7, ATM, ATP1A1, ATP5IF1, ATP6V1C1, ATP6V1E1, ATXN10, AUP1, AURKAIP1, AZI2, B2M, B3GNT4, BABAM1, BAG2, BAG3, BAG5, BAMBI, BARD1, BASP1, BAZ2A, BBS2, BCCIP, BCKDK, BCL11A, BCL2, BCL2L14, BCL6, BCL9, BEND5, BEX3, BLM, BLMH, BLOC1S3, BLOC1S4, BMERB1, BMI1, BMP1, BNIP2, BOLA1, BPGM, BRAP, BRD1, BRD8, BRME1, BRWD1, BTBD3, BTG2, BZW2, C10orf62, C10orf88, C11orf58, C14orf119, C1QA, C1QC, C1orf116, C1orf174, C1orf216, C2CD5, C6orf62, C7orf25, C8orf33, CA12, CA2, CA8, CAAP1, CAB39, CABP1, CACNB1, CACNB4, CALD1, CALML5, CALU, CAMK2D, CAMKV, CAMSAP2, CAP2, CAPN7, CARD9, CASP4, CASP8, CASP9, CAV1, CAVIN2, CBFA2T2, CBFA2T3, CBX5, CCAR1, CCDC106, CCDC136, CCDC185, CCDC42, CCDC59, CCDC7, CCDC90B, CCDC93, CCL21, CCN1, CCNA1, CCNA2, CCNB1, CCNB1IP1, CCNC, CCNDBP1, CCNE1, CCNL2, CCR5, CCT2, CCT5, CCT8, CD101, CD164, CD19, CD44, CD59, CD63, CD93, CDC25C, CDC42, CDC42BPB, CDC42EP1, CDC45, CDC6, CDC73, CDCA3, CDCA8, CDH12, CDH24, CDIN1, CDIPT, CDK12, CDK17, CDK5, CDK6, CDK8, CDKN1B, CDKN2C, CDR2, CEBPG, CEMIP, CEND1, CENPH, CEP152, CEP43, CEP55, CEP57, CEP63, CEP70, CETN3, CFAP20, CFAP263, CFAP53, CFAP68, CFAP91, CFDP1, CFL2, CFLAR, CFTR, CGA, CGN, CHD2, CHEK1, CHIC2, CHMP3, CHMP4C, CHP1, CHRD, CHST1, CHTF8, CIAO1, CIB1, CISD1, CISD2, CISH, CKS2, CLCA2, CLDN12, CLEC3B, CLMB, CLPX, CLTC, CMC4, CMTM6, CNBP, CNIH4, CNOT10, CNOT8, CNRIP1, CNTN4, CNTNAP2, CNTROB, COL8A1, COLEC12, COMMD8, COMMD9, COPS4, COPS5, COPZ1, CORO1A, CORO1C, CPAP, CPSF6, CPSF7, CPVL, CRABP1, CRADD, CRB1, CRCT1, CREB1, CRIPT, CRKL, CROT, CRY2, CS, CSE1L, CSF2, CSK, CSN2, CSNK1A1L, CSNK1E, CSNK2A2, CSTB, CSTF2T, CSTF3, CTBP2, CTNNA1, CTNNB1, CTNNBIP1, CTSA, CTSK, CUL1, CUL3, CUL5, CWC22, CXCL13, CYB5R2, CYC1, CYRIB, DAB2, DAD1, DAPK1, DAZAP2, DBI, DCC, DCK, DCP1B, DCPH1, DCTN1, DCTN4, DCXR, DDC, DDIT4, DDX11, DDX17, DDX39B, DDX54, DDX6, DEF6, DEGS1, DEPP1, DFFA, DGKG, DGKI, DHPS, DHRS7, DHX38, DHX57, DIMT1, DIRAS2, DIS3, DKK1, DKK3, DKKL1, DLGAP5, DLK2, DMRTB1, DNAH7, DNAH9, DNAJB11, DNAL4, DNM1L, DNM3, DNPEP, DNTT, DOCK10, DPM1, DPY30, DR1, DRG1, DSTN, DUSP11, DUSP23, DUSP3, DUSP7, DUT, DVL3, DYNC1I2, DYNLT3, DYRK1A, E2F2, E2F7, EAF1, EBF1, ECM1, EDEM2, EEA1, EFEMP2, EFHC1, EFNA5, EGF, EGFR, EHD4, EHF, EHHADH, EIF1, EIF1B, EIF2A, EIF2AK3, EIF2B1, EIF2B2, EIF2D, EIF2S1, EIF2S2, EIF3D, EIF3G, EIF3K, EIF4A2, EIF4E, EIF4E2, EIF4EBP2, EIF4G1, EIF5A, EIF5A2, EIF5B, ELAC2, ELAVL1, ELAVL4, ELK3, ELMO1, ELOC, ELOF1, ELP3, EMC1, EMC8, EML2, EMX2, ENY2, EP300, EPB41, EPB41L1, EPB41L2, EPC2, EPHA3, EPHB1, EPHX2, EPO, EPRS1, ERBB3, ERBIN, ERG, ERG28, ERH, ERLEC1, ERP29, ESR2, ESYT1, ETF1, ETFA, EVI5, EWSR1, EXOC6, EXOC8, EXOSC1, EXOSC3, EXOSC4, EXOSC5, EXOSC7, EXOSC8, EXT1, EYA2, EZH2, F11R, FAF1, FAHD1, FAM124B, FAM161A, FAM178B, FAM193B, FAM76B, FANCC, FANCF, FANCG, FAR1, FASLG, FASTK, FATE1, FBXL7, FBXO11, FBXO34, FBXW8, FCER1G, FDXR, FGA, FGF10, FGFBP1, FGFR1OP2, FH, FHL3, FHOD1, FIBP, FKBP2, FLNB, FLOT2, FLRT3, FN1, FNBP4, FOS, FOXJ3, FOXM1, FOXN3, FOXS1, FRA10AC1, FRS3, FSHR, FSTL1, FTSJ3, FUBP1, FXR1, FXYD3, FXYD6, GAB1, GABARAPL2, GABPB1, GAD1, GADD45A, GADD45G, GALM, GALT, GAPDHS, GARIN6, GART, GBF1, GCKR, GGA3, GHR, GID8, GINS4, GJC2, GKAP1, GLE1, GLI3, GLUL, GNAI2, GNAI3, GNAO1, GNB4, GNG11, GNG12, GNG7, GNL2, GNPTAB, GOLGA4, GOLGB1, GOLM1, GOPC, GORASP2, GPAA1, GPATCH8, GPD1, GPN3, GPR183, GPR63, GPRC5C, GRAP2, GRB10, GRB2, GRB7, GREM1, GSK3A, GSKIP, GSN, GSTM3, GSTM4, GTF2B, GTF2F1, GTF3C3, GYG1, H1-10, H1-3, H2AC21, H2AC6, H2AZ1, H2BC21, H3C12, HASPIN, HDAC10, HDAC3, HDAC5, HDHD3, HEXA, HEYL, HGF, HGS, HHEX, HIPK2, HIRA, HIVEP1, HK2, HLTF, HM13, HMGCR, HMGCS1, HMGN3, HNRNPA0, HNRNPA2B1, HNRNPF, HNRNPH1, HNRNPH2, HNRNPH3, HOMER1, HOXA1, HOXB6, HOXB9, HOXC8, HPCAL4, HPRT1, HSCB, HSD17B11, HSD17B4, HSDL1, HSF4, HSPA13, HSPA5, HSPA9, HSPB1, HSPB8, HSPBAP1, HTN3, IBTK, ICA1, IDH1, IDH3B, IFIT5, IFNAR2, IFNLR1, IFRD1, IFT57, IFT88, IKZF1, IL17B, IL1RN, IL36RN, IL6, IL6ST, IL7R, ILF3, ILK, IMP3, IMPA2, INA, ING3, ING5, INO80, INO80B, INO80C, INO80E, INPP5K, INTS10, INVS, IP6K1, IPO11, IPO4, IPO8, IQGAP1, IRAK3, IRAK4, IRF1, IRF4, IRS1, ISCU, ISG15, ISOC2, IST1, ITGB1BP1, ITPKB, ITPRIPL1, JADE1, JAK1, JAK2, JMJD1C, JPT2, JUNB, KANSL1, KATNBL1, KBTBD4, KCNIP1, KCNIP3, KCNJ2, KCNMB1, KCTD15, KCTD17, KCTD4, KDELR1, KDELR2, KDM4B, KHDC4, KIAA0408, KIAA1191, KIF15, KIF18A, KIF23, KIF2B, KIF3C, KIF6, KIT, KLC3, KLF11, KLF6, KLHDC3, KLHL12, KLK3, KMT2A, KPNA6, KPNB1, KRIT1, KRT1, KRT10, KRT15, KRT31, KRT36, KRT85, KYAT3, L3MBTL2, LAMA3, LAMTOR1, LAMTOR5, LARP1, LARP4B, LBR, LCMT1, LCP2, LDB1, LENG1, LENG8, LGALS3BP, LGALS8, LIG1, LIMS1, LIN7B, LIN7C, LIN9, LIPG, LIPT1, LITAF, LMNB1, LMO2, LMO3, LNX1, LNX2, LOXL3, LPXN, LRP12, LRP2, LRP4, LRPAP1, LRRC1, LRRC18, LRRC40, LRRC8D, LRRN4, LRSAM1, LSM3, LSM5, LSM6, LSM8, LTA4H, LUC7L3, LUM, LXN, LY6D, LY96, LYPLA1, M1AP, MAD2L1, MAD2L2, MAFG, MAGEA1, MAGEA4, MAGEB2, MAGI1, MAGOH, MALL, MALSU1, MAP1B, MAP2K3, MAP2K4, MAP2K6, MAP3K11, MAP3K7, MAPK1, MAPK10, MAPK8, MAPKAP1, MAPKAPK2, MAPRE2, MARCHF10, MARCHF5, MARCHF7, MARK3, MARS1, MCAT, MCC, MCCC1, MCCC2, MCM3AP, MCM4, MCM6, MCRS1, MCUB, MDFI, MDH1, MDH2, MDM2, MEA1, MEAF6, MECOM, MED11, MED17, MED30, MED31, MED6, MED7, MED9, MEGF10, MEIS1, MEOX2, MEPE, MEST, METAP1, MEX3B, MFN1, MGST3, MICOS13, MIEF1, MIS12, MIX23, MKKS, MKLN1, MKS1, MLF1, MLF2, MLST8, MME, MMP14, MNAT1, MNS1, MOB3B, MOCOS, MOCS2, MOGS, MPDU1, MPHOSPH6, MPP3, MPPED2, MRC2, MRFAP1, MRFAP1L1, MRPL13, MRPL19, MRPL24, MRPL40, MRPL44, MRPL57, MRPS24, MS4A7, MSANTD2, MT2A, MTDH, MTF1, MTHFD1, MTMR8, MTPN, MYCBP, MYD88, MYH8, MYLK, MYO16, MYO1A, MYO3B, MYO9B, MYOZ1, NAA25, NAA50, NAP1L4, NAPA, NAT10, NCAPG, NCAPH, NCBP1, NCBP2, NCK1, NCK2, NCKAP1, NCOA6, NDC80, NDEL1, NDRG1, NDUFA8, NDUFAF3, NDUFS2, NDUFS3, NEDD4, NELL1, NELL2, NF1, NFASC, NFYA, NGF, NHP2, NIN, NIT1, NKD1, NKX3-1, NLE1, NME1-NME2, NOB1, NOLC1, NOVA1, NPRL2, NPVF, NQO2, NR0B1, NR1H4, NR4A1, NR5A1, NR5A2, NRAS, NRBP1, NRDE2, NRIP1, NRSN2, NSFL1C, NSUN2, NSUN4, NT5C2, NTAQ1, NTMT1, NTN4, NTRK1, NUCKS1, NUDT5, NUF2, NUFIP2, NUMA1, NUP107, NUP93, NUTF2, NXF1, NXT1, OGFOD2, OGN, OLFM2, OR2T6, ORC3, ORC4, ORC5, ORC6, ORMDL1, ORMDL3, OSBPL1A, OTUB1, OTUD4, P2RX7, P4HA2, PAAF1, PACSIN3, PAFAH1B1, PAFAH1B2, PALB2, PANX2, PARD6A, PAWR, PAX2, PAX3, PBRM1, PCBD1, PCBP2, PCBP3, PCCB, PCDH17, PCDH8, PCNA, PCNX4, PDCD5, PDE4D, PDE4DIP, PDGFB, PDIA5, PDIA6, PDPN, PDXK, PEG3, PELI3, PES1, PEX10, PEX11B, PEX12, PEX16, PF4V1, PFAS, PFDN2, PFDN4, PFDN5, PFKFB2, PFN2, PGAP1, PGS1, PHACTR2, PHACTR3, PHB1, PHC2, PHF6, PHYH, PHYHIP, PIAS1, PICK1, PIGQ, PIK3CA, PIK3CG, PIK3R3, PIK3R4, PIM1, PIM2, PIP5K1B, PIPOX, PITPNB, PJA2, PLA2G2A, PLAG1, PLCB4, PLCG1, PLEKHA7, PLEKHF1, PLEKHF2, PLEKHJ1, PLEKHO1, PLG, PLGRKT, PLIN3, PLOD2, PLP2, PLRG1, PLSCR3, PLSCR4, PMAIP1, PMF1, PNRC2, POC1B, POLA2, POLD2, POLD3, POLE2, POLE3, POLE4, POLR1B, POLR1D, POLR1G, POLR2B, POLR2C, POLR2F, POLR2G, POLR2I, POLR2J, POLR2K, POLR2L, POP5, POT1, PPA1, PPAN, PPFIBP1, PPFIBP2, PPHLN1, PPIB, PPIH, PPM1A, PPM1B, PPM1F, PPP1CB, PPP1CC, PPP1R11, PPP1R12A, PPP1R13B, PPP1R7, PPP1R8, PPP2CA, PPP2CB, PPP2R1A, PPP2R2B, PPP2R2C, PPP2R3A, PPP2R5E, PPP3CA, PPP3CB, PPP4C, PPP4R1, PPP4R3A, PPP5C, PPP6C, PPT1, PRAME, PRDX2, PREP, PREX2, PRICKLE1, PRKAB1, PRKAB2, PRKAG1, PRKCG, PRKN, PRKRA, PRMT2IP, PRMT6, PRNP, PRP4K, PRPF19, PRPF38A, PRPSAP1, PRR5L, PRRT2, PRSS23, PRX, PSAP, PSEN1, PSENEN, PSMA1, PSMA2, PSMA3, PSMA4, PSMB2, PSMB4, PSMB6, PSMB7, PSMC4, PSMC5, PSMD1, PSMD10, PSMD12, PSMD14, PSME2, PSME3, PTBP2, PTCD1, PTEN, PTGES3, PTK2B, PTPN22, PTPN3, PTPN4, PTPN7, PTPRCAP, PTPRG, PTPRO, PTPRR, PTS, PUM1, PUM2, PYGO2, QARS1, RAB11A, RAB11B, RAB14, RAB18, RAB27A, RAB2A, RAB35, RAB3A, RAB3GAP1, RAB3GAP2, RAB5C, RAB5IF, RAB8B, RABAC1, RABEP1, RABGGTB, RAC1, RACK1, RAD21, RAD51, RAD51AP1, RAD54B, RAD54L2, RALA, RALGAPB, RALGPS2, RALY, RAMAC, RANBP1, RANBP3, RANBP6, RAP1A, RAP1B, RAP2B, RARS1, RASA1, RASAL2, RASD1, RASGRP2, RASGRP3, RASSF2, RB1, RB1CC1, RBBP6, RBBP7, RBCK1, RBFOX2, RBL1, RBM11, RBM17, RBM4, RBM4B, RBM5, RBPMS, RC3H2, RCAN1, RECQL5, REPS1, RERE, REST, RFC4, RFC5, RFWD3, RFXANK, RGL1, RGMA, RGR, RGS3, RHEB, RIC8A, RIMS2, RIN2, RINT1, RIT1, RMI1, RMND5B, RND3, RNF11, RNF111, RNF123, RNF128, RNF139, RNF14, RNF167, RNF34, RNF41, RNF43, RNF7, RNF8, ROBO1, ROCK2, RP9, RPA2, RPAP1, RPAP3, RPE, RPF2, RPL10L, RPL13, RPL23, RPL24, RPL30, RPL38, RPN1, RPP14, RPP25, RPP30, RPP38, RPP40, RPRD1B, RPRM, RPS11, RPS15, RPS19, RPS27L, RPS5, RPS6KB1, RPUSD2, RREB1, RRM1, RRP8, RSF1, RTF1, RTKN, RTRAF, RUFY3, RUNX2, RUVBL1, RUVBL2, RWDD1, RWDD3, S100A1, S100A4, S100A6, SAA4, SAAL1, SACS, SAMM50, SAP30, SAP30L, SASH1, SAT2, SCAND1, SCAPER, SCG2, SCHIP1, SCN2A, SCYL2, SCYL3, SEC11A, SEC23A, SEC61A1, SEC61A2, SECISBP2, SEL1L, SEL1L3, SEM1, SEMA6A, SEMA7A, SEPTIN11, SEPTIN4, SEPTIN5, SERBP1, SERF2, SERPINB9, SERPINE1, SERTAD1, SERTAD3, SETD1A, SETD7, SF1, SF3B1, SF3B6, SFMBT1, SFSWAP, SFXN1, SGF29, SGO1, SGTB, SH3BP1, SH3BP5L, SH3RF1, SHCBP1, SHMT2, SIAH1, SIAH2, SINHCAF, SIPA1L1, SIRT6, SIX1, SKIC8, SLA2, SLC16A1, SLC1A3, SLC25A1, SLC25A10, SLC2A4, SLC30A7, SLC35E1, SLC35F6, SLC38A2, SLC4A7, SLC5A1, SLK, SLU7, SMAD2, SMAD4, SMAD9, SMARCD1, SMARCE1, SMG7, SMO, SMPD3, SMPDL3A, SMU1, SMURF2, SNAI1, SNAP25, SNAP29, SNAPC5, SNCG, SND1, SNIP1, SNRK, SNRPA1, SNRPB, SNRPC, SNRPD1, SNRPD3, SNRPF, SNRPN, SNTB1, SNW1, SNX19, SNX3, SNX8, SOCS2, SORBS3, SORD, SOX30, SPAG9, SPATA20, SPDL1, SPECC1, SPEF2, SPHKAP, SPMIP5, SPMIP9, SPOCK2, SPOP, SPP1, SPTLC1, SRA1, SRF, SRP14, SRPRB, SRRM2, SRSF11, SRSF3, SRSF4, SRSF5, SRSF7, SSR3, SSR4, STAC3, STAMBP, STAT3, STAU2, STC2, STK11, STK3, STK38, STMN1, STMN2, STN1, STT3A, STUB1, STX11, STXBP4, SUB1, SUCO, SUDS3, SUFU, SUPT3H, SUPT4H1, SYNCRIP, SYNDIG1, SYNE1, SYNJ2BP, SYNPO, SYT1, SYT11, TAB1, TAC1, TAC3, TAF11, TAF12, TAF7, TAGLN, TAGLN2, TALDO1, TANK, TAOK2, TAX1BP1, TBC1D17, TCF12, TCF21, TCL1B, TDG, TDRD1, TENT5B, TERF1, TERF2IP, TERT, TEX9, TFDP2, TFF1, TGDS, TGFB2, TGOLN2, THAP1, TIAM1, TIMM8A, TIPARP, TIPE1, TIPRL, TLR2, TM4SF20, TMBIM6, TMCC2, TMCO1, TMED10, TMED7, TMED9, TMEM11, TMEM14C, TMEM230, TMEM263, TMEM33, TMEM41B, TMOD3, TNFSF14, TNKS, TNPO2, TNPO3, TOB1, TOMM20, TOMM22, TOMM7, TOPBP1, TOR1AIP2, TP53BP2, TP53I3, TPD52, TPGS2, TPM2, TRA2B, TRAF3, TRAF5, TRAF7, TRAFD1, TRAPPC3, TRAPPC4, TRIB1, TRIM23, TRIM29, TRIM32, TRIM37, TRIM39, TRIM6, TRIM69, TRIM9, TRIO, TRIR, TRPC4, TRPV5, TSC22D1, TSC22D3, TSKS, TSLIG3A, TSN, TSPAN7, TSSC4, TTC1, TTC14, TTI1, TTLL12, TTLL3, TTR, TUBA4A, TUBA8, TUBB4B, TUBG1, TUSC2, TWF1, TXNDC11, TXNDC9, U2AF1, UBA7, UBE2A, UBE2B, UBE2D2, UBE2D4, UBE2E1, UBE2E2, UBE2E3, UBE2G2, UBE2H, UBE2I, UBE2J1, UBE2K, UBE2Q1, UBE2Q2, UBE2W, UBE4A, UBE4B, UBL4A, UBL5, UBLCP1, UBOX5, UBQLN2, UBR4, UBTD1, UBXN1, UCHL5, UCK2, UFM1, UGGT1, UGGT2, UHRF2, UNC79, UPF2, UQCC2, UQCR11, UQCRC1, UQCRC2, UROS, USP13, USP33, USP4, USP7, VAC14, VAMP3, VAMP4, VAMP8, VAPB, VAV3, VDAC1, VIL1, VMA21, VPS25, VPS26A, VPS72, VRK1, VSIG4, VSIR, VSTM2L, VTI1B, WBP11, WDR26, WDR33, WDR37, WDR48, WDR77, WDR89, WDTC1, WIPF1, WNK1, WNT16, WRAP73, WSB1, WWC1, XPO5, XPO6, XRCC5, YBEY, YBX3, YTHDC2, YTHDF1, YWHAB, YWHAG, YWHAH, ZAP70, ZBTB21, ZBTB24, ZBTB25, ZBTB5, ZBTB9, ZC3H10, ZC3H11A, ZC3H7A, ZC4H2, ZDHHC17, ZDHHC3, ZDHHC7, ZEB2, ZER1, ZFP91, ZFPL1, ZFYVE9, ZIC4, ZKSCAN7, ZMPSTE24, ZMYND10, ZMYND8, ZNF174, ZNF197, ZNF202, ZNF230, ZNF232, ZNF24, ZNF263, ZNF268, ZNF281, ZNF287, ZNF311, ZNF32, ZNF337, ZNF365, ZNF385A, ZNF408, ZNF410, ZNF462, ZNF473, ZNF496, ZNF580, ZNF592, ZNF638, ZNF652, ZNF687, ZNF691, ZNF7, ZNHIT1, ZNRD2, ZSCAN16, ZSCAN9, ZWINT, ZZEF1
